Paper: PMC9178579
Gene lists read by software from the paper's tables and supplementary files (Rummagene). Names were converted to human gene symbols, whatever the organism studied; row order is not kept.

Column: Vetworld-15-848.nxml--Unnamed_0
Caption: strains; and farnesol (100 μM) increased sensitivity to AP (25 μM) in six strains (Tables-1-**8**)  Intraconazole sensitivity determination of 7 Candida albicans strains and the effect of farnesol three concentrations on these resultsPhS+FarC124 h48 hC2C3C4C5C6C7
Genes (6): C5, C7, C4A, C2, C6, C3
